Source: Rummagene, which extracts columns of genes from supplementary tables. Genes are given as human symbols even where the study used another organism, and not in the table's order.

Genes (39): CSTF2, TRMT1, TMEM65, MOSMO, ADCK5, S100B, ALDH1B1, NPM1, ERGIC2, EXOSC3, UCMA, NECTIN4, MRPS28, HSDL1, TRIP11, BET1, CDC42SE1, ELAVL2, ATP5PD, SCRG1, H4C5, LPCAT1, NTRK3, SULF2, MEAK7, UXT, WLS, TAGLN2, COCH, DCLRE1B, SEPTIN4, AKTIP, SFRP2, NECTIN3, SLC52A2, RAB14, TM2D2, ATP5IF1, CSTF3
Column: elife00358s001.xlsx-A-Supplementary_File_1A
Caption: replicates were individually validated to confirm the anchorage-independent growth phenotype (Figure 1B, see also **Supplementary file 1A**)  (A) List of candidate ORFs from the anchorage-independence screen. (B) List of validated ORFs which localize to statistically defined peaks of focal amplification in human tumors. (C) PVRL4 deletion series. (D) Sequences of shRNAs used in the study. (E) Sequences of qPCR primers used in the study.DOI: http://dx.doi.org/10.7554/eLife.00358.036

Genes (8): MRPS28, NECTIN4, SLC52A2, DCLRE1B, NPM1, TMEM65, TAGLN2, ADCK5
Column: elife00358s001.xlsx-B-Supplementary_File_1B

Genes (6): NECTIN4, IVL, PTEN, KRT6A, TGM1, NECTIN1
Column: elife00358s001.xlsx-E-Supplementary_File_1E

Paper: PMC3641523
